Gene lists read by software from the paper's tables and supplementary files (Rummagene). Names were converted to human gene symbols, whatever the organism studied; row order is not kept.

Genes (29): EBAG9, CHDH, HTR7, SLC6A4, ADTRP, CHRNA10, CEPT1, CHRNE, ADM5, ESR1, CHKA, ADRA2A, AR, DRD3, ADM, ADRB1, HTR6, COMT, CHRNB1, COMTD1, ESRRA, DRD4, CHKB, CHPT1, ADRB2, TPH2, ADM2, AIG1, TPH1
Column: main.nxml--Symbol
Caption: to determine the change patterns to confirm the effect of KRG on expression levels (**Table 5**)  RNA Expression Changes in Stress Related Neurotransmitters of KRG and Placebo Baseline and at 8 weeksSerotoninHTR6HTR7HTR7P1SLC6A4TPH1TPH2DopaminDRD3DRD4AdrenalineADRA2AADRB1ADRB2ADMADM2ADM5CholineCHDHCHKACHKBCHPT1CEPT1CHRNA10CHRNB1CHRNEMonoamine metabolismCOMTCOMTD1EstrogenESR1EBAG9ESRRAAndrogenADTRPAIG1ARARNILA

Paper: PMC10721478
